Paper: PMC5008997
Source: Rummagene, which extracts columns of genes from supplementary tables. Genes are given as human symbols even where the study used another organism, and not in the table's order.

Column: tpj201612a.nxml--Gene_name
Caption: 23 genes had statin-induced changes that were significantly correlated with TG response (N=150, FDR=15%, **Table 2**)  Genes with statin-induced LCL expression changes significantly correlated with plasma triglyceride statin response (FDR=15%)ENSG00000112972ENSG00000147155ENSG00000227039ENSG00000067064ENSG00000147854ENSG00000109654ENSG00000147383ENSG00000109929ENSG00000186480ENSG00000187951ENSG00000221968ENSG00000184117ENSG00000180185ENSG00000175130ENSG00000198492ENSG00000223385ENSG00000103018ENSG00000172893ENSG00000166024ENSG00000112343ENSG00000066583ENSG00000138413ENSG00000186185
Genes (21): TRIM38, IDH1, IDI1, UHRF2, TRIM2, KIF18B, FADS3, SC5D, YTHDF2, MARCKSL1, CYB5B, DHCR7, NIPSNAP1, EBP, ISOC1, HMGCS1, FAHD1, NSDHL, INSIG1, ARHGAP11B, R3HCC1L

Column: tpj201612a.nxml--Ensembl_gene_ID
Genes (20): FADS3, DHCR7, NSDHL, YTHDF2, HMGCS1, CYB5B, INSIG1, EBP, IDI1, TRIM2, UHRF2, MARCKSL1, R3HCC1L, KIF18B, IDH1, SC5D, ISOC1, NIPSNAP1, FAHD1, TRIM38
